Paper: PMC9354060
Gene lists read by software from the paper's tables and supplementary files (Rummagene). Names were converted to human gene symbols, whatever the organism studied; row order is not kept.

Column: supplementary_table_2.xlsx-Upstream_regulators_somatic-Upstream_regulator_analysis_Transitioning_somatic_cells_to_primordial_follicle_somatic_cells
Caption: Table 2. Gene ontology analysis
Genes (20): HIF1A E2F1 ELL2 IKBKB ING1 DDX25 MAPK9 HRAS ATXN1 CEBPB FOXP3 DDX5 UCHL1 KDM1A TGFB1 PDX1 WNT4 MXD1 TFEB ANGPT2
